Paper: PMC4158146
Source: Rummagene, which extracts columns of genes from supplementary tables. Genes are given as human symbols even where the study used another organism, and not in the table's order.

Column: IJPRO2014-594761.nxml--Gene_name
Caption: have not been reported. The functional characteristics of the 11 proteins are given in **Table 3**  Functional characterization of the 11 identified proteins found only in PCaSERPINC1AMY1UTP18TYMPENDOD1RFFLCRYZL1ILF2TMIGD1RAB36TPD52
Genes (10): CRYZL1, ENDOD1, ILF2, RAB36, RFFL, SERPINC1, TMIGD1, TPD52, TYMP, UTP18
